Source: Rummagene, which extracts columns of genes from supplementary tables. Genes are given as human symbols even where the study used another organism, and not in the table's order.

Genes (28): ACOT13 ASCC3 BABAM1 BABAM2 BAIAP2 C19orf12 CREB1 DNAJB14 DYRK2 FAM110A GTPBP10 HACD3 MRE11 MYADM PCNX2 QNG1 REST ROGDI RSF1 SERPINI2 SLC1A5 TEX30 TMEM41A TRIO USP48 WASHC3 YY1 ZSCAN2
Column: v1.xml-Table_2-Symbol

Paper: PMC2798582
